Paper: PMC13660345
Gene lists read by software from the paper's tables and supplementary files (Rummagene). Names were converted to human gene symbols, whatever the organism studied; row order is not kept.

Column: 12967_2026_9066_MOESM1_ESM.xlsx-Supplementary_Data_S2-A1_VS_regular_PCC
Genes (312): ABCA1, ABCC5, ABL2, ACAA1, ACSL1, ADAM17, AGRP, AIDA, AIF1, ANKH, ANKRD36, ANKRD36C, ANXA1, APOC1, APOE, ARID1B, ARPC1B, ATP13A3, ATP1B3, ATP6V0C, AUTS2, BAZ1A, BBS9, BCAS3, BGN, BHLHE40, BICRAL, BLVRB, BSCL2, BTBD9, C1QA, C5AR1, C7, CACNB2, CADM2, CADPS, CBFB, CCL14, CCL2, CCL3, CCL3L1, CCL4, CCL4L2, CCN1, CCN2, CCND3, CCSER1, CD302, CD53, CD81, CD83, CDC26, CDC42BPA, CGA, CIAO2B, CLCN7, CMTM6, CNTN3, COL1A1, COL1A2, COL3A1, CPM, CRH, CRYAB, CSK, CTNNA2, CTNND2, CTSC, CTSD, CXCL13, CXCL2, CXCL8, CYP11A1, CYP11B1, CYP17A1, CYP21A2, CYYR1, DAB2, DDAH2, DHCR24, DLC1, DOCK4, DPYD, DSE, EBF1, EEF1G, EIF3L, EIF4A1, EPB41L2, EPS8, ERBB4, ERBIN, ERVK3-1, EVA1B, FASN, FBXL17, FBXL7, FCGR2A, FCGR3A, FCGRT, FCN3, FDX1, FDXR, FGF14, FGL2, FLT1, FN1, FNDC3B, FOXN3, FYB1, GABARAP, GBA1, GBE1, GFOD1, GIPC1, GJA4, GMFG, GNA12, GNAI2, GNG10, GNG8, GPC1, GPHN, GPNMB, GPR183, GRAMD1B, GSE1, GSTA1, H3-3A, HCLS1, HCST, HERC4, HES1, HLA-DRB5, HMOX1, HTRA1, ID1, IER2, IFI16, IFITM2, IGF1R, IGFBPL1, INSIG1, INSR, IRF1, ISG15, ITGA1, IVNS1ABP, JMJD1C, JUND, KCNMB2, KCTD12, KDM6A, KLF2, KLHL5, KSR2, LAPTM5, LDLRAD4, LENG8, LGALS3, LITAF, LPAR6, LPP, LST1, MAML3, MAN2A1, MAP4K4, MAPK8, MAPKAPK2, MBD5, MCAM, MCF2L, MFGE8, MGP, MGST1, MICOS10, MIDN, MNDA, MTCL1, MVD, MYL12A, MYL9, MYO9B, NALF1, NAV1, NCOA2, NDUFA7, NECTIN2, NEDD9, NGRN, NHERF2, NIPAL2, NME2, NMNAT2, NNT, NOTCH3, NPC1, NPPC, NPTX2, NR4A2, NT5DC2, PABPN1, PACS1, PAPSS2, PDE8B, PET100, PFKFB3, PHTF2, PIK3C2A, PKN1, PLCL2, PLEKHA6, PLEKHO1, PLXDC2, PNMT, POGZ, POMC, PPP1R12C, PPP1R14A, PRKCA, PRXL2A, PSD, PTPRC, PYCARD, RABGAP1L, RAPH1, RASA2, RBIS, REPS1, RET, REV3L, RFX3, RGCC, RICTOR, RIMS2, RNASEK, RNF217, ROBO1, S100A13, S100A8, S100A9, SAMHD1, SCGN, SCRG1, SDC3, SDK1, SEC14L1, SEPTIN2, SEPTIN7, SERPINE1, SERPINH1, SH3D19, SIK3, SLC12A2, SLC20A1, SLC26A2, SLMAP, SNCG, SNRK, SOAT1, SOCS3, SPARCL1, SPI1, SPIDR, SPIRE1, SRGN, SSH2, SST, STAR, STK11, STX16, SUMF2, TACC1, TAGLN, TBC1D1, TBC1D5, TCF12, TCIM, TCIRG1, TGFBI, THSD7A, TLE5, TM4SF1, TMCC3, TMSB4X, TOMM6, TPCN1, TRAPPC5, TRPC1, TSPAN13, TSPO, TUBB3, TYMP, UACA, UCN, VASP, VCAN, VPS50, VSIG4, VTI1A, VWF, WBP1L, WDR26, WFDC2, WIPF1, WNK3, WWOX, ZEB2, ZNF185, ZNF609, ZNG1E, ZYX

Column: 12967_2026_9066_MOESM1_ESM.xlsx-Supplementary_Data_S2-A3_VS_regular_PCC
Genes (130): A1BG, ABHD16A, AGRP, AK1, AKR1C1, ALDH1A3, ALDOA, ANTKMT, ARF5, ARMCX6, ATP6V0C, BCAN, BDH2, BSCL2, CDO1, CHMP4A, CHST8, CIAO2A, CIAO2B, CITED1, CKB, CMC4, COA8, COX6A2, COX7A1, CPNE9, CRH, CYREN, DBNDD2, DIRAS3, ECEL1, EEF1G, EEF2KMT, EIF1B, EIF3L, EIF4A1, EVA1A, FAM174C, FAM24B, FDX2, FMO5, GABARAP, GAD1, GAL, GALNT8, GCSH, GET3, GNG10, GNG8, GSTT2B, H3-3A, HIGD1A, HOXA7, HOXA9, IGF2, IP6K3, ISCU, MICOS10, MICOS13, MIF, MRPL38, MRPL53, MRPS24, MTX1, NAPA, NDUFA13, NDUFA7, NDUFV2, NGB, NME2, NNAT, NPPB, NPTX2, PAGR1, PAM16, PCNP, PDLIM3, PDXP, PEMT, PGAM1, PLAAT3, PNMT, POLD4, POLR2L, POMC, PON1, PPP1CB, PPP1R17, PPP1R1B, PSMA6, PSMB10, PSMD9, QPRT, RAB24, RAB5IF, RAMAC, RBIS, RGS14, RNASEH2C, RNASEK, SCOC, SEPTIN2, SEPTIN7, SERTM1, SLC35F1, SNRPN, SPAG6, SSTR2, STRAP, TCAP, TDRD9, TEN1, TENT5A, TGFBR3L, TLE5, TMA7, TMEM114, TMSB4X, TOMM5, TOMM6, TPD52, TRAPPC5, TSTD1, TUBB3, TXNDC5, UBAP1L, UBE2V1, UQCC5, WFDC2, WIPI1
